Paper: PMC13615298
Source: Rummagene, which extracts columns of genes from supplementary tables. Genes are given as human symbols even where the study used another organism, and not in the table's order.

Column: v1.xml-Table_1-Gene_Symbol
Genes (25): ASPM, ATAD2, AURKA, CCNA2, CENPE, CENPM, CENPN, CKS2, EZH2, FEN1, GMNN, MAD2L1, MCM2, MCM4, MCM6, NUSAP1, PRC1, PRIM1, PTTG1, RAD51AP1, RFC4, TPX2, TYMS, UBE2T, ZWINT
